Gene lists read by software from the paper's tables and supplementary files (Rummagene). Names were converted to human gene symbols, whatever the organism studied; row order is not kept.

Genes (9): DNAAF19, ODAD2, DNAH11, DRC2, HYDIN, DNAAF1, CCDC40, DNAH5, NDP
Column: fimmu-08-01126.nxml--Genetic_defect
Caption: Thirty-six patients with PCD (range 2–26 years, average age **1**)  Patient characteristicsDNAH11DNAH5CCDC40NDCCDC65DNAAF1RSPH4CCDC103HYDINARMC4

Paper: PMC5614927
